Paper: PMC5547581
Source: Rummagene, which extracts columns of genes from supplementary tables. Genes are given as human symbols even where the study used another organism, and not in the table's order.

Column: v1.xml-Table-Gene
Genes (27): CCND1, CCND2, CTNNB1, DAXX, DLX2, FOXG1, GAD1, GAD2, GRIK1, GRIK2, GRIK3, GRIK4, GRIK5, GSK3B, HDAC1, ID3, IL1B, LEF1, LHX2, MSX1, PAX5, RUNX2, SMAD1, SMURF1, TGFB2, TGFBR1, TLE1
